Source: Rummagene, which extracts columns of genes from supplementary tables. Genes are given as human symbols even where the study used another organism, and not in the table's order.

Genes (209): ABCB9, ABCC3, ACTC1, ACTN2, AGR2, AKR1B10, ALDH3A1, AMTN, ANK1, ANKRD23, ANXA1, AP1M2, APOBEC2, AQP5, ARHGEF16, ARPP21, ATP1A2, ATP2C2, AZGP1, BABAM2, BIN1, BLNK, BPIFB1, BPIFB2, C10orf120, C1orf116, C6orf58, CACNA1S, CALML5, CAMTA1, CAPN1, CASQ1, CCDC74A, CCL14, CD36, CEACAM6, CHRM1, CHRNB1, CKM, CLCA2, CLDN3, CLDN4, CLTB, COX6A2, CPLX3, CRCT1, CRISP2, CRISP3, CSRP3, CST1, CSTA, CSTB, CYP3A5, DCN, DMBT1, DOK7, DRC8, DSG3, DUSP26, ECM1, EHF, ELF3, ESRP1, ETV4, FAM3B, FAM3D, FDCSP, FHL1, FITM1, FLNC, FTH1, FTL, FUT3, FXYD3, GAPDH, GBP6, GCLM, GGT6, GIMAP1, GIMAP1-GIMAP5, GIMAP5, GNAS, GSTP1, H2BC5, HJV, HSPB6, HSPB7, HSPB8, ID3, IGLL5, IL36A, IRX2, JSRP1, KCNJ11, KCNK7, KIF1B, KLHL41, KLK12, KLK8, KLRG2, KRT1, KRT13, KRT19, KRTAP1-5, KRTDAP, LCE3D, LCN2, LDB3, LMAN1L, LMOD2, LRR1, LRRC20, LYPD3, MFAP2, MLPH, MLXIPL, MYBPC2, MYBPH, MYF6, MYH1, MYH2, MYH7, MYL2, MYL3, MYOG, MZB1, NANOG, NDRG4, NDUFB10, NEB, NEXN, NMRK2, NRAP, OAZ1, ODAM, PABPC1, PDE4DIP, PDZK1IP1, PFKM, PIP, PKP3, PPDPFL, PPP1R1A, PPP1R1B, PROM1, PROM2, PRSS8, RAB25, RAP1GAP, RASAL1, RHCG, RHOV, RPL3L, RRAD, RYR1, S100A11, SAA2, SAA4, SACK1A, SACK1H, SCGB3A1, SCN1B, SERP2, SERPINA3, SERPINE2, SEZ6L2, SGCA, SHISA4, SLC4A11, SLC5A1, SLN, SLURP1, SMPX, SMR3B, SMTNL1, SMTNL2, SPANXN5, SPDEF, SPRR1A, SPRR2G, SRPK3, STATH, SUSD3, TACSTD2, TCN1, TFCP2L1, TFF3, TGM3, THTPA, TMEM91, TNNC1, TNNC2, TNNI1, TNNI2, TNNT1, TP53AIP1, TPM1, TPT1, TRDN, TRIM54, UBE2L6, UGT1A10, UGT1A6, UGT1A7, UGT1A9, VIPR1, WFDC1, WFDC2, ZG16B
Column: pbio.3001699.s034.xlsx-2_3_Fig_2e-Unnamed_0; pbio.3001699.s033.xlsx-1_2_diff_genes-Unnamed_0
Caption: from microdissected samples. Scale bars are 200 μm. Source data for panels c–e in **S2 Data**  Summary of numeric values presented in figures of main text and supporting information.(XLSX)  Click here for additional data file

Genes (148): AARS1, ABCF3, ABHD4, ACTB, ACTR1B, ADAM23, AJUBA, AKT3, ALS2, ALS2CL, AMBRA1, AMFR, ANXA1, AP3B1, B2M, CARD14, CCDC57, CD44, CDC42BPB, CDC42BPG, CELSR2, CEP68, CHCHD1, CLINT1, CLU, CNOT12, COL1A1, COL7A1, CSTB, CTDSP1, CTSB, CUTA, DAD1, DCAF12, DDOST, DDX39B, DDX42, DHX40, DIAPH2, DNAJB11, DSG3, DUSP16, DYM, DZIP1, EEIG1, EFNA4, EP300, EPS8L2, EPSTI1, ERVK3-1, ETF1, EXT1, FAM13B, FAM169A, FGD2, FKBP8, GPN1, GPR161, GSTM2, H4C5, HACL2, HERPUD1, HNRNPU, HSPA5, HSPG2, IFI6, IGFBP5, INTS11, ITGA9, KCNJ14, KLF4, KLHL18, KLRG2, KRT13, KRT17, KRT5, LAMB3, LAMC1, LARP4B, LENG8, LGALS9, LRP1, LRPAP1, LUZP1, LZTR1, MAFB, MAGEA1, MAP1B, MBTPS1, MLX, MMS19, MRPL3, MTA1, MYH9, NEDD4, NFE2L1, NLE1, NOD2, NOTCH1, NSUN2, P4HB, PC, PFN2, PITPNB, PKD1, PLBD2, PLXNB2, PNRC1, PPFIA1, PRDM1, PRKAB2, PRKAR1A, PSMA4, RAB3D, RASSF7, RERE, RNF145, RNF213, RNH1, RPP25L, RXRA, S100A9, SCNN1A, SEC24C, SELENOW, SEMA4B, SEPTIN9, SH3PXD2A, SMARCC2, SNX3, SPTLC1, STAG2, SYNPO, TACC1, TAGLN2, TBC1D9B, TBL1XR1, TENM2, TLN1, TMEM65, TMUB2, TRIM29, TRMT2A, TRPM7, TXNL4A, VIPR1, WBP1L, ZBTB38
Column: pbio.3001699.s033.xlsx-1_3_fusion_genes_summary-Gene_1_symbol_5end_fusion_partner
Caption: P1S3C, P3S5C, and P4S2C. Some samples, however, contained unique gene fusion patterns (Fig 3C, **S1 Data**)  Summary of genomic sequencing and RNA sequencing data analysis.(XLSX)  Click here for additional data file

Genes (144): ACTG1, AK2, AKR1C2, ALDH3A1, ANAPC7, ANO1, ANO9, APOOL, ARF1, ARHGEF28, ARMCX4, ASCC1, ATG4B, B4GALT7, BAHD1, BCAR1, BTN3A1, CALR, CAVIN1, CCT8, CD63, CDCA3, CDK5RAP2, CEACAM19, CHFR, CHTF18, CLSTN1, COL6A1, COL6A2, CRTAP, CSTB, CTSK, CTSL, CTTN, DEF8, DGKA, DNAJC15, DSP, EEIG1, EID2, EIF3H, EIF4G1, EWSR1, FAM114A1, FBXL6, FBXW4, FTL, FUS, FXYD3, GADD45A, GOLGA5, GSTP1, HDGF, HIP1R, HSBP1L1, IFI27, IFITM2, JSRP1, KRCC1, KRT14, KRT15, KRT6A, L3HYPDH, LAMP1, LDB1, LRRC45, MARK2, MIB2, MLF2, MTMR14, MTMR4, MYDGF, MYL6, MYO1C, NFRKB, NOAZFP, NOP58, NR1D2, NUCB1, NUP43, PA2G4, PABPC4, PARP6, PCBP1, PEX16, PGD, PHF11, PIP4K2B, PKM, PKP1, PLIN3, PLSCR1, PPFIA1, PPP1CA, PRCC, PSAP, PSD4, PSMA7, PTPN2, PTS, PXN, RACK1, RGS12, RGS14, RNF135, RPL28, RPL37, RPLP2, RPS21, S100A11, S100A8, S100A9, SAC3D1, SAT1, SFN, SIPA1L1, SLC25A1, SLC26A11, SLC9A1, SMARCA4, SNX6, SOX15, SPRR1B, SRSF2, TDRD3, TNFAIP2, TPT1, TRIM22, TRMT112, TSKS, TSKU, TUBB4B, UBE2O, UBQLN4, UCHL1, URM1, USP47, VMP1, VPS16, XRCC5, YBX3, ZBTB4, ZNF385A, ZNHIT1
Column: pbio.3001699.s033.xlsx-1_3_fusion_genes_summary-Gene_2_symbol_3end_fusion_partner

Genes (77): ABCF3, ABHD4, ACTB, ACTR1B, ALS2CL, AMBRA1, ANAPC2, ANXA1, AP3B1, CARD14, CD44, CDC42BPB, CDC42BPG, CHCHD1, CLINT1, CUTA, DAD1, DCAF12, DDOST, DDX39B, DHX40, DNAJA2, DNAJB11, DSG3, DUSP16, DZIP1, EFNA4, EP300, EPS8L2, ERVK3-1, FADD, GPN1, GRAMD1C, GSTM2, H4C5, HACL2, INTS11, ITGA9, KLF4, KLRG2, KRT17, KRT5, KRT6A, LAMB3, LENG8, LRPAP1, MAGEA1, MBTPS1, MLX, MMS19, NEDD4, NFE2L1, NLE1, NOD2, NSUN2, PDXDC1, PFN2, PITPNB, PKD1, PPFIA1, PRKAR1A, PSMA4, RBM14, RNF145, RNF213, RPP25L, RXRA, SH3BP1, SH3PXD2A, SMARCC2, SNX3, SPTLC1, TAGLN2, TMUB2, TRIO, TRMT2A, VIPR1
Column: pbio.3001699.s033.xlsx-1_4_P1_fusion_genes-Gene_1_symbol_5end_fusion_partner

Genes (76): ACTG1, AK2, ALDH3A1, ANO1, ANO9, APOOL, ARF1, ASCC1, B4GALT7, BTN3A1, CALR, CCS, CCT8, CD63, CDCA3, CEACAM19, CHFR, CSTB, CTTN, DGKA, EEIG1, EIF3H, EIF4G1, FBXL6, FBXW4, FTL, FUS, FXYD3, GADD45A, GSTM3, GSTP1, HIP1R, KRCC1, KRT15, KRT6A, LDB1, LGALS1, LRRK1, MARK2, MLF2, MYDGF, MYL6, PARP6, PCBP1, PGD, PHF11, PKP1, PLIN3, PLSCR1, PPFIA1, PRCC, PSD4, PTS, RGS12, RGS14, RNF135, RPL37, S100A11, S100A8, SIPA1L1, SLC25A1, SOX15, SPRR1B, SRSF2, TAF10, TDRD3, TMEM210, TNFAIP2, TSKU, UBE2O, UCHL1, USP47, XRCC5, YBX3, ZBTB4, ZNF385A
Column: pbio.3001699.s033.xlsx-1_4_P1_fusion_genes-Gene_2_symbol_3end_fusion_partner

Genes (78): ABCF3, ABHD4, ACTB, ACTR1B, ALS2CL, AMBRA1, ANAPC2, ANXA1, AP3B1, CARD14, CD44, CDC42BPB, CDC42BPG, CHCHD1, CLINT1, CUTA, DAD1, DCAF12, DDOST, DDX39B, DHX40, DNAJA2, DNAJB11, DSG3, DUSP16, DZIP1, EFNA4, EP300, EPS8L2, ERVK3-1, FADD, FMC1, GPN1, GRAMD1C, GSTM2, H4C5, HACL2, INTS11, ITGA9, KLF4, KLRG2, KRT17, KRT5, KRT6A, LAMB3, LENG8, LRPAP1, MAGEA1, MBTPS1, MLX, MMS19, NEDD4, NFE2L1, NLE1, NOD2, NSUN2, PDXDC1, PFN2, PITPNB, PKD1, PPFIA1, PRKAR1A, PSMA4, RBM14, RNF145, RNF213, RPP25L, RXRA, SH3BP1, SH3PXD2A, SMARCC2, SNX3, SPTLC1, TAGLN2, TMUB2, TRIO, TRMT2A, VIPR1
Column: pbio.3001699.s033.xlsx-1_4_P1_fusion_genes-Gene_1_id_5end_fusion_partner

Genes (77): ACTG1, AK2, ALDH3A1, ANO1, ANO9, APOOL, ARF1, ASCC1, B4GALT7, BTN3A1, CALR, CCS, CCT8, CD63, CDCA3, CEACAM19, CHFR, CSTB, CTTN, DGKA, EEIG1, EIF3H, EIF4G1, FBXL6, FBXW4, FTL, FUS, FXYD3, GADD45A, GSTM3, GSTP1, HIP1R, KRCC1, KRT15, KRT6A, LDB1, LGALS1, LRRK1, MARK2, MLF2, MYDGF, MYL6, NICOL1, PARP6, PCBP1, PGD, PHF11, PKP1, PLIN3, PLSCR1, PPFIA1, PRCC, PSD4, PTS, RGS12, RGS14, RNF135, RPL37, S100A11, S100A8, SIPA1L1, SLC25A1, SOX15, SPRR1B, SRSF2, TAF10, TDRD3, TMEM210, TNFAIP2, TSKU, UBE2O, UCHL1, USP47, XRCC5, YBX3, ZBTB4, ZNF385A
Column: pbio.3001699.s033.xlsx-1_4_P1_fusion_genes-Gene_2_id_3end_fusion_partner

Genes (14): CEP68, EXT1, IFI6, LARP4B, LGALS9, LRP1, LUZP1, MRPL3, MTA1, MYH9, P4HB, PLXNB2, SYNPO, TAGLN2
Column: pbio.3001699.s033.xlsx-1_5_P2_fusion_genes-Gene_1_symbol_5end_fusion_partner; pbio.3001699.s033.xlsx-1_5_P2_fusion_genes-Gene_1_id_5end_fusion_partner

Genes (14): ANAPC7, COL6A2, KRT14, NUCB1, PEX16, PIP4K2B, PXN, SAT1, SFN, SLC9A1, TRMT112, TUBB4B, UBQLN4, URM1
Column: pbio.3001699.s033.xlsx-1_5_P2_fusion_genes-Gene_2_symbol_3end_fusion_partner

Genes (15): ANAPC7, COL6A2, KRT14, NUCB1, PEX16, PIP4K2B, PXN, SAT1, SFN, SLC9A1, TRIR, TRMT112, TUBB4B, UBQLN4, URM1
Column: pbio.3001699.s033.xlsx-1_5_P2_fusion_genes-Gene_2_id_3end_fusion_partner

Genes (17): AKT3, AMFR, B2M, CELSR2, CSTB, CTDSP1, EEIG1, GSTP1, HSPA5, MAFB, OAZ1, PNRC1, RASSF7, RPL8, S100A8, S100A9, TXNL4A
Column: pbio.3001699.s033.xlsx-1_6_P3_fusion_genes-Gene_1_symbol_5end_fusion_partner; pbio.3001699.s033.xlsx-1_6_P3_fusion_genes-Gene_1_id_5end_fusion_partner

Genes (13): CSTB, HSBP1L1, KRT6A, LRRC45, NR1D2, RPLP2, RPS21, S100A8, S100A9, SAC3D1, SPRR1B, VMP1, ZNHIT1
Column: pbio.3001699.s033.xlsx-1_6_P3_fusion_genes-Gene_2_symbol_3end_fusion_partner; pbio.3001699.s033.xlsx-1_6_P3_fusion_genes-Gene_2_id_3end_fusion_partner

Genes (46): ADAM23, AJUBA, ALS2, CCDC57, CLU, CNOT12, COL1A1, CTSB, CUEDC1, EPSTI1, ETF1, FAM169A, FGD2, FKBP8, FRMD6, GPR161, HERPUD1, HNRNPU, HSPG2, IGFBP5, KCNJ14, KLHL18, KRT5, MAP1B, NOTCH1, NTPCR, PC, PRDM1, PRKAB2, PSMA3, RERE, RNH1, SEC24C, SELENOW, SEMA4B, STAG2, TACC1, TADA2A, TBC1D9B, TBL1XR1, TENM2, TLN1, TMEM65, TRPM7, WBP1L, ZBTB38
Column: pbio.3001699.s033.xlsx-1_7_P4_fusion_genes-Gene_1_symbol_5end_fusion_partner; pbio.3001699.s033.xlsx-1_7_P4_fusion_genes-Gene_1_id_5end_fusion_partner

Genes (48): AKR1C2, ARHGEF28, BAHD1, BCAR1, CAVIN1, CDK5RAP2, CLSTN1, COL6A1, CRTAP, CTSB, CTSK, CTSL, DEF8, DNAJC15, DSP, EEIG1, EHBP1, EID2, EWSR1, FAM114A1, HDGF, IFI27, IFITM2, IGLL5, JSRP1, LAMP1, MRPS23, MTMR4, MYL6, NFRKB, NOAZFP, NOP58, NUP43, PA2G4, PABPC4, PKM, PPP1CA, PTPN2, PXN, RACK1, SLC26A11, SNX6, TCF7, TIMM17A, TPT1, TRIM22, TSKS, VPS16
Column: pbio.3001699.s033.xlsx-1_7_P4_fusion_genes-Gene_2_symbol_3end_fusion_partner; pbio.3001699.s033.xlsx-1_7_P4_fusion_genes-Gene_2_id_3end_fusion_partner

Genes (18): AARS1, COL7A1, DDX42, DIAPH2, DYM, FAM13B, HERPUD1, KRT13, LAMC1, LCAT, LZTR1, PLBD2, RAB3D, SCNN1A, SEPTIN9, SYT8, TMEM259, TRIM29
Column: pbio.3001699.s033.xlsx-1_8_P4S2E_fusion_genes-Gene_1_symbol_5end_fusion_partner; pbio.3001699.s033.xlsx-1_8_P4S2E_fusion_genes-Gene_1_id_5end_fusion_partner

Genes (19): ARMCX4, ATG4B, CHTF18, COMMD6, GFUS, GOLGA5, KRT14, L3HYPDH, MIB2, MTMR14, MYO1C, PSAP, PSMA7, PSMB10, RPL28, RPS21, S100A9, SMARCA4, TNNI2
Column: pbio.3001699.s033.xlsx-1_8_P4S2E_fusion_genes-Gene_2_symbol_3end_fusion_partner; pbio.3001699.s033.xlsx-1_8_P4S2E_fusion_genes-Gene_2_id_3end_fusion_partner

Genes (73): ACY3, AIP, ALDH3B1, ALDH3B2, ANAPC15, ANKRD13D, ANO1, C11orf24, CABP2, CABP4, CARNS1, CCND1, CDK2AP2, CHKA, CLCF1, CORO1B, CPT1A, CTTN, DEFB108B, DHCR7, FADD, FGF19, FGF3, FGF4, FOLR1, FOLR2, FOLR3, GAL, GPR152, GRK2, GSTP1, IGHMBP2, IL18BP, INPPL1, KDM2A, KMT5B, KRTAP5-10, KRTAP5-11, KRTAP5-7, KRTAP5-8, KRTAP5-9, LAMTOR1, LRP5, LRTOMT, LTO1, MRGPRD, MRGPRF, MRPL21, MYEOV, NADSYN1, NDUFS8, NDUFV1, NUDT8, NUMA1, PHOX2A, PITPNM1, POLD4, PPFIA1, PPP1CA, PPP6R3, PTPRCAP, RAD9A, RNF121, RPS6KB2, SHANK2, SSH3, TBC1D10C, TBX10, TCIRG1, TESMIN, TMEM134, TPCN2, UNC93B1
Column: pbio.3001699.s033.xlsx-1_9_GISTIC_Gain-11q13_3

Genes (20): C1QL2, C2orf76, CFAP221, CLASP1, DBI, EN1, EPB41L5, GLI2, INHBB, MARCO, NIFK, PTPN4, RALB, SCTR, STEAP3, TFCP2L1, TMEM177, TMEM185B, TMEM37, TSN
Column: pbio.3001699.s033.xlsx-1_9_GISTIC_Gain-2q14_2

Genes (151): ADPRS, AGO1, AGO3, AGO4, AIRIM, AK2, AKIRIN1, ARTN, ATP6V0B, B4GALT2, BMP8A, BMP8B, C1orf122, C1orf210, C1orf216, C1orf50, C1orf94, CAP1, CCDC24, CCDC30, CDC20, CDCA8, CFAP144, CFAP57, CITED4, CLDN19, CLSPN, COL8A2, COL9A2, CSF3R, CSMD2, CTPS1, DLGAP3, DMAP1, DNALI1, DPH2, EBNA1BP2, EDN2, ELOVL1, EPHA10, ERI3, ERMAP, EVA1B, EXO5, FHL3, FNDC5, FOXJ3, GJA4, GJA9, GJB3, GJB4, GJB5, GNL2, GRIK3, GUCA2A, GUCA2B, HEYL, HIVEP3, HMGB4, HPCA, HPCAL4, HYI, INPP5B, IPO13, KCNQ4, KDM4A, KIAA0319L, KLF17, LSM10, MACF1, MANEAL, MAP7D1, MEAF6, MED8, MFSD2A, MNMIP1, MPL, MRPS15, MTF1, MYCBP, MYCL, NCDN, NDUFS5, NFYC, NHSL3, NT5C1A, OSCP1, OXCT2, P3H1, PABPC4, PHC2, POU3F1, PPCS, PPIE, PPIH, PPT1, PSMB2, PTPRF, RBBP4, RHBDL2, RIMKLA, RIMS3, RLF, RNF19B, RNF220, RRAGC, RSPO1, S100PBP, SCMH1, SF3A3, SFPQ, SLC2A1, SLC6A9, SLFNL1, SMAP2, SMIM12, SNIP1, ST3GAL3, STK40, SVBP, SYNC, SZT2, TEKT2, TFAP2E, THRAP3, TIE1, TMCO2, TMEM125, TMEM35B, TMEM54, TRAPPC3, TRIM62, TRIT1, TSLIG1, UTP11, YARS1, YBX1, YRDC, ZBTB8A, ZC3H12A, ZFP69, ZFP69B, ZMPSTE24, ZMYM1, ZMYM4, ZMYM6, ZMYND12, ZNF362, ZNF684, ZNF691, ZSCAN20
Column: pbio.3001699.s033.xlsx-1_9_GISTIC_Gain-1p34_3

Genes (39): ADAP1, AMZ1, AP5Z1, BRAT1, CARD11, CHLSN, CHST12, COX19, CYP2W1, DNAAF5, EIF3B, ELFN1, FAM20C, FOXK1, GET4, GNA12, GPER1, GPR146, INTS1, IQCE, LFNG, MAD1L1, MAFK, MICALL2, MMD2, MRM2, NUDT1, PAPOLB, PDGFA, PRKAR1B, PSMG3, RADIL, SDK1, SNX8, SUN1, TMEM184A, TTYH3, UNCX, ZFAND2A
Column: pbio.3001699.s033.xlsx-1_9_GISTIC_Gain-7p22_3

Genes (34): ABHD3, ANKRD29, AQP4, CABLES1, CABYR, CDH2, CHST9, CTAGE1, DSC1, DSC2, DSC3, DSG1, DSG4, ESCO1, GATA6, GREB1L, HRH4, IMPACT, KCTD1, LAMA3, MIB1, NPC1, OSBPL1A, PSMA8, RBBP8, RIOK3, RMC1, ROCK1, SLC35D4, SNRPD1, SS18, TAF4B, TTC39C, ZNF521
Column: pbio.3001699.s033.xlsx-1_9_GISTIC_Gain-18q11_2

Genes (97): ADCK5, ADGRB1, AGO2, ARC, ARHGAP39, BOP1, C8orf33, C8orf82, CATSPERQ, CCDC166, CHRAC1, COL22A1, COMMD5, CPSF1, CYC1, CYP11B1, CYP11B2, DENND3, DGAT1, EEF1D, EPPK1, EXOSC4, FAM135B, FBXL6, FOXH1, GFUS, GLI4, GML, GPAA1, GPIHBP1, GPR20, GPT, GRINA, GSDMD, HGH1, HSF1, JRK, KCNK9, KIFC2, LRRC14, LRRC24, LY6D, LY6E, LY6H, LY6K, LYNX1, LYPD2, MAF1, MAFA, MAPK15, MROH1, MROH6, NAPRT, NRBP2, OPLAH, PARP10, PLEC, PPP1R16A, PSCA, PTK2, PTP4A3, PUF60, PYCR3, RECQL4, RHPN1, RPL8, SACK1H, SCRIB, SCRT1, SCX, SHARPIN, SLC33A2, SLC39A4, SLC45A4, SLC52A2, SLURP1, SPATC1, THEM6, TIGD5, TONSL, TOP1MT, TRAPPC9, TSNARE1, VPS28, WDR97, ZC3H3, ZFP41, ZFTRAF1, ZNF16, ZNF250, ZNF251, ZNF34, ZNF517, ZNF623, ZNF696, ZNF7, ZNF707
Column: pbio.3001699.s033.xlsx-1_9_GISTIC_Gain-8q24_3

Genes (90): AGPAT5, ANGPT2, ASAH1, BLK, C8orf48, C8orf74, CLDN23, CNOT7, CSGALNACT1, CSMD1, CTSB, DEFA1, DEFA1B, DEFA3, DEFA4, DEFA5, DEFA6, DEFB1, DEFB103A, DEFB103B, DEFB104A, DEFB104B, DEFB105A, DEFB105B, DEFB106A, DEFB106B, DEFB107A, DEFB107B, DEFB109B, DEFB130A, DEFB134, DEFB135, DEFB136, DEFB4A, DEFB4B, DLC1, ERI1, FAM167A, FAM86B1, FAM86B2, FAM90A10, FAM90A14, FAM90A18, FAM90A19, FAM90A7, FAM90A8, FAM90A9, FDFT1, FGF20, FGL1, GATA4, INTS10, LONRF1, LPL, MCPH1, MFHAS1, MICU3, MSR1, MSRA, MTMR7, MTMR9, MTUS1, NAT1, NAT2, NEIL2, PCM1, PDGFRL, PINX1, PPP1R3B, PRAG1, PRSS55, PSD3, RP1L1, SGCZ, SH2D4A, SLC35G5, SLC7A2, SOX7, SPAG11A, SPAG11B, TNKS, TRMT9B, TUSC3, USP17L2, VPS37A, XKR5, XKR6, ZDHHC2, ZNF705D, ZNF705G
Column: pbio.3001699.s033.xlsx-1_9_GISTIC_Gain-8p23_1

Genes (24): AHRR, BRD9, CCDC127, CEP72, CLPTM1L, EXOC3, IRX4, LPCAT1, LRRC14B, MRPL36, NDUFS6, NKD2, PDCD6, PLEKHG4B, SDHA, SLC12A7, SLC6A18, SLC6A19, SLC6A3, SLC9A3, TERT, TPPP, TRIP13, ZDHHC11
Column: pbio.3001699.s033.xlsx-1_9_GISTIC_Gain-5p15_33

Genes (10): CHL1, CNTN4, CNTN6, CRBN, IL5RA, ITPR1, LRRN1, SETMAR, SUMF1, TRNT1
Column: pbio.3001699.s033.xlsx-1_10_GISTIC_LOSS-3p26_3

Genes (25): AGL, AMY1A, AMY1B, AMY1C, AMY2A, AMY2B, CDC14A, COL11A1, DBT, DPH5, EXTL2, FRRS1, GPR88, LRRC39, OLFM3, PALMD, RNPC3, RTCA, S1PR1, SASS6, SLC30A7, SLC35A3, SLC71A1, TRMT13, VCAM1
Column: pbio.3001699.s033.xlsx-1_10_GISTIC_LOSS-1p21_2

Genes (25): ANKRD30A, ARHGAP12, CCDC7, CCNY, CREM, CUL2, EPC1, FZD8, GJD4, ITGB1, JCAD, KIF5B, LYZL1, LYZL2, MAP3K8, MTPAP, NRP1, PARD3, SVIL, ZEB1, ZNF248, ZNF25, ZNF33A, ZNF37A, ZNF438
Column: pbio.3001699.s033.xlsx-1_10_GISTIC_LOSS-10p11_21

Genes (63): ACRV1, ADAMTS15, ADAMTS8, APLP2, ARHGAP32, BARX2, CCDC15, CDON, CHEK1, DCPS, DDX25, EI24, ESAM, ETS1, FEZ1, FLI1, FOXRED1, FYRD1, HEPACAM, HEPN1, HYLS1, KCNJ1, KCNJ5, KIRREL3, MSANTD2, NFRKB, NRGN, OR8A1, OR8B12, OR8B2, OR8B3, OR8B4, OR8B8, OR8D1, OR8D2, OR8G1, OR8G5, PANX3, PATE1, PATE2, PATE3, PATE4, PKNOX2, PRDM10, PUS3, ROBO3, ROBO4, RPUSD4, SIAE, SIRAL1, SLC37A2, SNX19, SPA17, SRPRA, ST14, ST3GAL4, STT3A, TIRAP, TMEM218, TMEM45B, TP53AIP1, VSIG2, ZBTB44
Column: pbio.3001699.s033.xlsx-1_10_GISTIC_LOSS-11q24_2

Genes (227): ADM, AKIP1, AMPD3, ANO9, AP2A2, APBB1, ARFIP2, ART1, ART5, ASCL2, ASCL3, B4GALNT4, BET1L, BRSK2, C11orf16, C11orf21, C11orf42, CARS1, CAVIN3, CCKBR, CD151, CD81, CDHR5, CDKN1C, CEND1, CHID1, CHRNA10, CIMAP1A, CNGA4, CRACR2B, CTR9, CTSD, CYB5R2, DCHS1, DEAF1, DENND2B, DENND5A, DNHD1, DRD4, DUSP8, EIF3F, EIF4G2, EPS8L2, FHIP1B, GATD1, HBB, HBD, HBE1, HBG1, HBG2, HPX, HRAS, IFITM1, IFITM10, IFITM2, IFITM3, IFITM5, IGF2, ILK, INS, INS-IGF2, IPO7, IRAG1, IRF7, KCNQ1, KRTAP5-1, KRTAP5-2, KRTAP5-3, KRTAP5-4, KRTAP5-5, KRTAP5-6, LMNTD2, LMO1, LRRC56, LSP1, LYVE1, MMP26, MOB2, MRGPRE, MRGPRG, MRPL17, MRPL23, MUC2, MUC5B, MUC6, NAP1L4, NLRP10, NLRP14, NLRP6, NRIP3, NUP98, OLFML1, OR10A2, OR10A3, OR10A4, OR10A5, OR10A6, OR2AG1, OR2AG2, OR2D2, OR2D3, OR51A2, OR51A4, OR51A7, OR51B2, OR51B4, OR51B5, OR51B6, OR51D1, OR51E1, OR51E2, OR51F1, OR51F2, OR51G1, OR51G2, OR51I1, OR51I2, OR51L1, OR51M1, OR51Q1, OR51S1, OR51T1, OR51V1, OR52A1, OR52A5, OR52B2, OR52B4, OR52B6, OR52D1, OR52E2, OR52E4, OR52E6, OR52E8, OR52H1, OR52I1, OR52I2, OR52J3, OR52K1, OR52K2, OR52L1, OR52M1, OR52N1, OR52N2, OR52N4, OR52N5, OR52R1, OR52W1, OR56A1, OR56A3, OR56A4, OR56A5, OR56B1, OR56B4, OR5P2, OR5P3, OR6A2, OSBPL5, OVCH2, PGAP2, PGGHG, PHLDA2, PHRF1, PIDD1, PKP3, PNPLA2, POLR2L, PPFIBP2, PSMD13, PTDSS2, RASSF7, RBMXL2, RHOG, RIC3, RIC8A, RNF141, RNH1, RPL27A, RPLP2, RRM1, RRP8, SBF2, SCGB1C1, SCT, SCUBE2, SIGIRR, SIRT3, SLC25A22, SLC67A1, SMPD1, STIM1, STK33, SWAP70, SYT8, SYT9, TAF10, TALDO1, TH, TIMM10B, TMEM41B, TMEM80, TMEM9B, TNNI2, TNNT3, TOLLIP, TPP1, TRIM21, TRIM22, TRIM3, TRIM34, TRIM5, TRIM6, TRIM6-TRIM34, TRIM66, TRIM68, TRPM5, TSPAN32, TSPAN4, TSSC4, TUB, UBQLN3, UBQLNL, WEE1, ZBED5, ZNF143, ZNF195, ZNF214, ZNF215
Column: pbio.3001699.s033.xlsx-1_10_GISTIC_LOSS-11p15_4

Genes (44): AJUBA, AKT3, ALS2CL, B4GALT7, CCDC57, CELSR2, CEP68, COL6A1, CSTB, CTSB, CTSK, DEF8, DSP, EEIG1, EIF3H, H4C5, HDGF, HERPUD1, HSPA5, IFI27, IFITM2, KRT14, KRT5, KRT6A, LAMB3, LAMP1, LRRC45, MAFB, MYH9, NR1D2, NUP43, PLSCR1, PPP1CA, PXN, SAC3D1, SELENOW, SEMA4B, SNX6, SPRR1B, SPTLC1, STAG2, TMEM65, TRPM7, WBP1L
Column: pbio.3001699.s033.xlsx-1_11_Fusion_CNV_regions-Unnamed_4

Paper: PMC9282480
